Gene lists read by software from the paper's tables and supplementary files (Rummagene). Names were converted to human gene symbols, whatever the organism studied; row order is not kept.

Genes (8): CCL3 CCL4 CCL5 CCL7 CCR1 GAPDH MMP13 MT-CO2
Column: 10020_2024_Article_823.nxml-Table_1-Gene_name

Paper: PMC11149222
